Source: Rummagene, which extracts columns of genes from supplementary tables. Genes are given as human symbols even where the study used another organism, and not in the table's order.

Genes (557): AIF1, MMP14, RTP4, AKNA, ITGA5, CTSC, RICTOR, PLA2G2D, IL4, ABCC1, BRD4, AGTR1, CREB3L3, CCL17, BIRC3, TGM2, CHST2, IL1B, CXCL1, GP1BA, NFKB1, ZAP70, TLR7, LAMB2, CCL5, IL6ST, TNFSF10, JAK2, ATP2A2, FNDC4, CEBPA, MMP9, SCARF1, IFITM1, NR1H3, CASP10, ETS1, FAS, PTPRE, LDLR, NDP, BDKRB1, NR1D2, PLA2G7, PLA2G2A, FANCD2, OSMR, F12, GPR183, TIMP1, KRT1, CD82, PTPN2, MGST2, TPBG, FPR2, HAMP, ICAM1, HYAL2, MDK, MAS1, TNFRSF1A, COL3A1, RGS1, CMA1, SYT11, PSEN1, CTLA4, KIF1B, BEST1, IRF7, PTGIR, FCGR2B, BST1, NLRC3, TREM2, TNFSF15, DDT, IL20RB, SLAMF1, SEMA4D, NR1D1, TREX1, ADORA2B, PRKCD, CD200R1L, SPATA2, FN1, MCPH1, MYC, IL10RA, OLR1, LY75, C5AR1, HLA-E, ESR1, MEFV, CCL19, GABBR1, SIGLEC10, CD28, TNFAIP3, SLC31A1, GRN, CCL22, PTAFR, P2RX7, CCL21, ABCA1, CD47, DAGLB, ZYX, SBNO2, SLC11A2, RAF1, PYDC2, DAGLA, CYBB, CD81, CCL18, CD40LG, NAMPT, TACR3, KLF6, MSR1, SHARPIN, F3, GNA15, MEP1A, EBI3, CCL24, C5, ABI1, CD200R1, ALOX15, CDH5, TIRAP, CCR7, TNFSF18, PPARD, CCN3, IL12B, CXCL10, KCNJ2, CXCL9, TNFSF4, KARS1, SETD6, INS, FOXP1, PROC, GPS2, CARD8, GPRC5B, RIPK2, GPR17, SPHK1, SLC28A2, APCS, METRNL, AGT, SELL, IL18RAP, TACR1, CXCL6, CNR2, ADORA1, FASLG, CD40, IL2RA, PVR, SAA1, STAT5B, FFAR3, STAP1, NFKBIA, SERPINE1, ANXA1, OPRK1, IL2RB, ADRM1, NUPR1, PROK2, LY6E, IL36R, IDO1, TNFRSF9, SOCS5, ADIPOQ, MVK, KCNA3, FOXP3, NPFFR2, OSM, RIPK1, CXCL8, GNAI3, RHOG, APP, COL1A1, CCL8, SGMS2, LAMB1, TLR4, S100A9, PDE4B, LTA, EMP3, LRRK2, CSF3, INHBA, CCR2, SNX4, C4B, RHBDD3, LPL, FOS, SHPK, CCL11, AOX1, GPX1, SLC4A4, NLRX1, SCGB1A1, IL18R1, SLC31A2, TRADD, IL5, GGT1, PIK3AP1, CD70, CDK19, S100A8, IL1A, C3, IL1R1, KCNMB2, GPR132, RNF144B, RB1, LPCAT3, THBS1, ABHD12, P2RX4, MET, NLRP6, CD86, MMP26, NLRP12, LAMP3, SELE, DUSP10, CCL13, GIT1, TNF, CASP1, MACIR, NFKBIZ, GPR31, GPR4, PPARA, CCL20, TEK, FFAR4, AOAH, CCN4, MAPK13, LIF, LRBA, LOC102724197, ICAM4, IL16, CXCR4, HPN, HAS2, ADGRE1, NAPEPLD, ITGA2, LAMA5, NLRP1, TYRO3, EDNRB, SOD1, HBEGF, PTGER2, TNFRSF11A, LCP2, STK39, CCL2, PGLYRP2, CELF1, MMP8, ADCYAP1, TNFAIP6, DNASE1, IL37, PTPRC, CXCR2, BCL6B, CMKLR1, LCK, VTN, TPST1, AIRE, IL33R, NMUR1, CXCL2, CD14, MXD1, ATP2B1, EREG, LBP, ADORA2A, RGS16, GPER1, CXCL12, AREL1, SRI, C3AR1, MAPK7, RPS19, BST2, TMSB4X, HCK, LY86, IL33, TNFRSF1B, GSTP1, PDPN, CD80, PSMB4, EIF2AK2, C1QTNF3, FABP4, GHRL, NT5E, CD69, SUCNR1, IL6, SMAD3, PSMA1, ACOD1, PPARG, XIAP, GHSR, LILRA5, IFI35, CLOCK, OTULIN, LYN, APOE, ALOX5AP, SLC7A2, PCDH7, TAC1, DHX9, DUOXA1, CYLD, IL20, ORM1, BDKRB2, PTGES, SLAMF8, ELANE, SERPINF1, IL15RA, CDKN1A, PIK3R5, EGFR, ZBP1, EDN1, IL23A, LRFN5, NDFIP1, PIK3CG, C2CD4B, TTBK1, ITGB8, FZD5, GCH1, SMPDL3B, IL2RG, ALOX5, LACC1, TNIP1, IL2, ASH1L, ACVR1B, ACE2, IFNG, CSF1, CD55, TLR3, ABCF1, CCL1, SKIC3, PTGER3, CD200, AHSG, DCBLD2, CCRL2, USP18, IRF3, WFDC1, SLC7A1, RELA, IL22RA2, MARCO, PTGIS, CNR1, CXCR6, VIP, CXCL5, ZP3, AQP9, STAB1, COL1A2, DROSHA, TAFA3, MYD88, ATM, BCL6, SOCS3, PTGER4, NPY5R, TAPBP, PBK, IFNAR1, SEMA7A, FPR1, CCL7, GPSM3, TNFSF9, BAP1, PDE2A, ADM, CASP4, C1QTNF12, DUOXA2, CST7, LRRC19, TLR2, TIPE2, PSMA6, TSLP, ACVR2A, IFNGR2, CXCL13, FOXF1, BTK, ICOSLG, TLR9, LAMC2, CASP12, IGF1, KLKB1, HGF, DEFB114, IL15, IL10, TNFSF11, ADA, BIRC2, SIRPA, XCL1, UFL1, PLAUR, SLC1A2, SKIC2, NLRP3, GBA1, BTG2, NMI, CSF3R, ISL1, AGER, VAMP7, CXCL14, IL9, SCN1B, HRH1, IL13, C2CD4A, PARK7, CXCL11, LYZ, TLR1, VPS35, IL1RAP, IRAK2, IRF1, APOA1, PTGS2, S100A12, P2RY2, CCR5, CX3CL1, SNCA, FFAR2, PTX3, ENPP3, ITGB3, WNT5A, NLRP10, MMP3, HLA-DRB1, THBS3, FUT7, IL18, FEM1A, NOD2, TLR10, CCL3, CXCL17, GPC3, IL1RN, KRAS, CEBPB, AHR, RORA, AOC3, ADAM8, AXL, CASP5, SELENOS, CCR1, CLEC5A, IL21, NFATC4, ATP2C1, CDH1, IL7R, NR1H4, FANCA, ROS1, CCL23, ADAMTS12, MGLL, HIF1A, LAMC1, IL5RA, PYCARD, CD48, APLNR, GATA3, LPAR1, STING1, MFHAS1, CCL4, IL4R, PLA2G3, PDCD4, DNASE1L3, KLF4, CALCRL, VAMP8, RASGRP1
Column: Table1.XLSX-Sheet0-Iflammation-related_genes
Caption: Click here for additional data file

Paper: PMC8607501
